Paper: PMC9326468
Gene lists read by software from the paper's tables and supplementary files (Rummagene). Names were converted to human gene symbols, whatever the organism studied; row order is not kept.

Column: Table_2.DOCX-0-Gene
Caption: 2–3 were repeated for 40 cycles. The primers designed for qRT-PCR are shown in **Supplementary Table 2**  Click here for additional data file
Genes (9): CPT1B, DBI, ELOVL2, ELOVL6, FASN, GAPDH, HSD17B12, PPARG, SCD
